Source: Rummagene, which extracts columns of genes from supplementary tables. Genes are given as human symbols even where the study used another organism, and not in the table's order.

Genes (8): RPS16 RPS17 RPS13 RPS20 RPS19 RPS15 RPS18 RPS21
Column: CBDV-23-e71968-s001.pdf-1-S12

Paper: PMC13815106
